Gene lists read by software from the paper's tables and supplementary files (Rummagene). Names were converted to human gene symbols, whatever the organism studied; row order is not kept.

Genes (72): SP2 SP3 KLF11 SP8 KLF6 YY2 NKX2-8 TFAP2A ERG ELF3 FEV NRF1 ETV5 THRB KLF3 NR2C1 FOXP3 THAP1 RBPJ ELK1 IKZF1 ELF1 INSM1 ZNF354C E2F4 CTCFL ETV1 ETV4 EGR1 ELK4 KLF5 NFATC3 ETV6 VEZF1 MZF1 ELF5 ZBTB14 SOX18 KLF2 KLF15 GLI3 GABPA NFKB1 E2F6 TFDP1 HINFP KLF4 KLF14 KLF16 KLF10 RFX5 SPIB KLF17 SP9 ETS1 PLAGL2 FLI1 MAZ ETS2 ZNF263 HIC2 NFATC4 SP1 SP4 ZFP57 NR2C2 ZNF740 ZNF148 KLF9 EHF TEAD1 SPI1
Column: 40478_2020_1022_MOESM9_ESM.xls-Table_S9-Unnamed_2
Caption: shared an increase of the binding affinity, or the number of binding motifs, for 1**9**  Additional file 9: Table S9. JASPAR analysis for the two published TERTp duplications c.1-110_1-101dup and c.1-104_1-83dup [ref. 21, 23]

Genes (9): ZFP57 NKX2-8 NRF1 TFAP2A THAP1 TEAD1 FOXP3 ZNF740 SOX18
Column: 40478_2020_1022_MOESM7_ESM.xls-Table_S7-Unnamed_4
Caption: In silico analysis predicted that both TERTpdup created new binding sites, i.e. 119 for TERTp-100-**7**  Additional file 7: Table S7. Transcription Factors predicted to be involved in TERTp variants

Genes (9): ZNF740 FOXP3 ZFP57 TEAD1 THAP1 TFAP2A RFX5 NKX2-8 TFDP1
Column: 40478_2020_1022_MOESM7_ESM.xls-Table_S7-Unnamed_5
Caption: In silico analysis predicted that both TERTpdup created new binding sites, i.e. 119 for TERTp-100-**7**  Additional file 7: Table S7. Transcription Factors predicted to be involved in TERTp variants

Genes (88): KLF5 YY2 KLF11 ZBTB7A ETS2 SP9 ETV6 ETV2 SP3 RBPJ SPDEF E2F6 ELF1 ETV3 TFDP1 GLI3 THAP1 KLF2 ELK3 RFX5 INSM1 TEAD1 SP1 SP4 KLF6 SOX18 ELK4 ETV4 PLAG1 SPI1 ZNF263 EHF KLF15 ELF4 ERG ZNF682 ELF2 CTCFL NFATC4 ELF5 FLI1 TFAP2A NRF1 TFAP2E KLF4 MAZ KLF13 SPIB TFAP2C FEV ETS1 ERF NFATC3 SP8 NFIX ZNF740 KLF3 KLF10 FOXP3 NFKB1 SP2 EGR1 NKX2-8 ZFP57 E2F1 ETV1 ELK1 PLAGL2 NKX2-3 TBX5 ZNF148 KLF9 KLF14 ZBTB14 EBF1 KLF17 ELF3 KLF16 MZF1 GABPA TFAP2B VEZF1 ETV5 E2F4 HIC2 NR2C1 IKZF1 ZNF354C
Column: 40478_2020_1022_MOESM6_ESM.xls-Table_S6-Unnamed_2
Caption: sites, i.e. 119 for TERTp-100-79 and 108 for TERTp-110-89, which were respectively recognized by **6**  Additional file 6: Table S6. JASPAR analysis for the TERTp c.1-124 C>T, c.1-146 C>T and the new TERTpdup(c.1-100_1-79dup; c.1-110_1-89dup)

Paper: PMC7445914
